Paper: PMC7859305
Source: Rummagene, which extracts columns of genes from supplementary tables. Genes are given as human symbols even where the study used another organism, and not in the table's order.

Column: main.nxml--Name_of_marker
Caption: active in these patients. All EGFR mutations can be dynamically monitored using liquid biopsy (**Table 1**)  Biomarkers and available drugsEGFR/ErbB1HER2/ErbB2c-MetRETALKROS1NTRKc-KitPDGFRFGFR1FGFR2FGFR3RASBRAFMEKmTORAKTPTENPIK3CACDK4IDH1IDH2BRCA1/2 and ATMERαMSI-HTML
Genes (16): MAP2K7, PDGFRB, AKT1, FGFR1, ALK, IDH1, PTEN, IDH2, ROS1, MET, BRAF, FGFR3, RET, CDK4, PIK3CA, FGFR2
